Paper: PMC5620450
Source: Rummagene, which extracts columns of genes from supplementary tables. Genes are given as human symbols even where the study used another organism, and not in the table's order.

Column: med-12-299.nxml--Fragment
Caption: determined by the 2ΔΔCt formula. The primers used in the experiments are summarized in **Table 1**  Primers used in the experimentsCD14ReverseTNF-αTLR4MyD88IL-1βIL-4IL-6GAPDH
Genes (5): CD14, GAPDH, IL4, IL6, TLR4
